Paper: PMC6169831
Source: Rummagene, which extracts columns of genes from supplementary tables. Genes are given as human symbols even where the study used another organism, and not in the table's order.

Column: supp_mcs.a002980_Supplemental_Tables.xlsx-Sup_T2_-_Somatic_Muts_Exome-GeneName
Caption: Supplemental Material
Genes (55): AGER, AKAP17A, AMBRA1, ARHGEF1, ARMCX1, ASXL1, ATP10D, B3GNT2, CACNA1F, CD1E, CEP170B, CLCN1, CLCN5, CPXM1, DMBT1, DNAJB6, DSC1, EML6, EPM2AIP1, EZR, FAT1, FBN1, FOXM1, FOXS1, HSF5, KCNK9, KCNQ5, KMT2C, MDP1, MROH8, MYO10, NOS3, PAN2, PCDH1, PIK3C2B, PRPF4, REXO4, S1PR3, SESTD1, SETD1B, SOWAHD, SPTBN5, SRMS, TAF1, TDRD9, TMEM79, TMPRSS2, TRPM4, TSPOAP1, TTC38, USH1G, USPL1, WWC3, ZAN, ZNF483

Column: supp_mcs.a002980_Supplemental_Tables.xlsx-Sup_T3_-_WGS_-_Patient-GeneName
Caption: Supplemental Material
Genes (15): ACACB, CELSR1, CFHR5, CREBBP, ENPP1, EPHA1, FBXL8, ITCH, LRPAP1, MPST, NEFM, PDE6G, SETD1A, SLC35F1, TMEM184A

Column: supp_mcs.a002980_Supplemental_Tables.xlsx-Sup_T4_-_WGS_-_Donor-GeneName
Caption: Supplemental Material
Genes (75): AADACL3, AKAP17A, AMBRA1, ANKS1A, ARHGAP26, ARHGEF1, ARMCX1, ASXL1, ATP10D, BTN2A2, CACNA1F, CACNG7, CD1E, CENPT, CEP170B, CLCN1, CPXM1, CST6, CTSD, DLST, DNAJB6, DSC1, EPM2AIP1, ESRRG, EZR, FBN1, FOXM1, FOXS1, GADD45G, GCDH, HSF5, INA, INPP5B, KCNQ5, KLHDC10, LGI1, MDP1, NOS3, OAS3, PAIP2B, PCDH1, PCSK5, PIK3C2B, PRPF4, PRR13, PURB, RAPGEF1, REXO4, RGS9, ROR2, RPRD2, S1PR3, SESTD1, SETD1B, SH3D19, SLC5A2, SORT1, SOWAHD, SPATA31C1, SPSB2, SPTBN5, SUFU, TAF1, TDRD9, TMEM79, TMPRSS2, TRPM4, TSPOAP1, UBE2D2, UBE2L6, USH1G, USPL1, ZNF483, ZNF737, ZNF831

Column: supp_mcs.a002980_Supplemental_Tables.xlsx-Sup_T5_-_Haloplex_Reagent-Gene_Region
Caption: Supplemental Material
Genes (30): ADAMTSL3, ARHGAP26, ASIC2, ASXL1, CFHR5, CREBBP, CST6, DGKB, ENPP1, FBN1, FOXM1, FOXO1, FOXS1, GRIP1, HMBOX1, KCNG1, MEGF11, NOS3, PCSK2, PEX14, PIK3C2B, PRPF4, PTPRN2, RBFOX1, SETD1B, SLC35F1, SND1, SYT7, TMPRSS2, ZNF483

Column: supp_mcs.a002980_Supplemental_Tables.xlsx-Sup_7_-_MDS_Muts_Halo-annovar_region_gene
Caption: Supplemental Material
Genes (18): ASXL1, FBN1, FOXM1, FOXO1, FOXS1, GRIP1, KCNG1, MEGF11, NOS3, PCSK2, PIK3C2B, PRPF4, PTPRN2, SETD1B, SND1, SYT7, TMPRSS2, ZNF483

Column: supp_mcs.a002980_Supplemental_Tables.xlsx-Sup_7_-_MDS_Muts_Halo-annovar_sj_gene
Caption: Supplemental Material
Genes (19): ARHGAP26, ASXL1, FBN1, FOXM1, FOXO1, FOXS1, GRIP1, KCNG1, MEGF11, NOS3, PCSK2, PIK3C2B, PRPF4, PTPRN2, SETD1B, SND1, SYT7, TMPRSS2, ZNF483

Column: supp_mcs.a002980_Supplemental_Tables.xlsx-Sup_T8_-_Patient_SNPs-annovar_region_gene
Caption: Supplemental Material
Genes (5): ADAMTSL3, ASIC2, DGKB, PEX14, RBFOX1

Column: supp_mcs.a002980_Supplemental_Tables.xlsx-Sup_T10-Patient_Germline_Calls-annovar_region_gene
Caption: Supplemental Material
Genes (60): ADGRA2, ADK, ALDH4A1, ASB11, BSCL2, C1QTNF4, C2CD3, CAMTA2, CELF4, CNBD2, COL27A1, CPB1, CRACD, DCTN5, DENND11, DTHD1, DUOX1, ELANE, EML1, EPHB4, ERN1, FER1L6, FGF11, FNIP1, GAB2, GATAD2A, GRID1, H2AC4, HNF4A, LPO, MGA, MYH7B, MYO10, NCAPD2, NDRG2, NKIRAS2, NNT, NRAP, NUP160, OSBPL6, PACS2, PGM2, PLD3, PLEC, PNPLA7, RAB4B, SCARF1, SEC31B, SLC25A16, SLIT3, SLITRK3, SMARCAL1, STK10, TET3, TIGD2, TOP2B, UGT1A1, USP28, USP42, ZFPM2

Column: supp_mcs.a002980_Supplemental_Tables.xlsx-Sup_T11-Donor_Germline_Calls-annovar_region_gene
Caption: Supplemental Material
Genes (42): ABCA6, BAD, CABP4, CARMIL3, CARS2, CCDC28A, CNOT12, CSMD2, CTNND2, DNAH5, EDC3, EEA1, FKBP10, FMO4, FYRD1, GLRA2, GTF2E2, KATNAL1, LRRC4C, NANS, NELFE, OR10X1, OSBPL11, P2RY6, PATL1, PCDH15, PDPR, PHLDB1, POLE, RASSF3, RTP1, SACS, SERPINB3, SLC30A8, SMARCAL1, SOS2, SYNE1, TADA1, UGT2A3, UNC13C, USH2A, VAMP1
